Source: Rummagene, which extracts columns of genes from supplementary tables. Genes are given as human symbols even where the study used another organism, and not in the table's order.

Genes (23): TNFSF13B, IL17A, NLRP3, MMP9, IL10, IL15, CD40LG, IL18, CXCL8, CRP, ICAM1, IL6, ICAM3, MMP2, VEGFA, CCL2, TLR2, ROS1, HMGB1, TLR4, IRF6, PTX3, TREM1
Column: 210_2025_Article_4025.nxml-Table_3-Type

Paper: PMC12511244
